Source: Rummagene, which extracts columns of genes from supplementary tables. Genes are given as human symbols even where the study used another organism, and not in the table's order.

Genes (1912): RDH14 CMKLR2 ZNF350 CYP2E1 ALKAL1 KNDC1 ZNF648 CHRM4 ZNF491 CHM SPARCL1 MNT ZNF268 ZNF624 ATF7IP2 MTUS2 HSFX1 NUS1 ATG2B ZNF235 CDC42EP1 POU3F3 AKR7L PCDHGA6 PCDHB15 ZNF146 ITIH5 OR2A12 MAGEA4 TMPRSS5 PPM1M DYNLRB2 ACSM3 SLC5A7 GPD2 GJB5 TCTN3 PGBD5 MCF2L SPANXB1 DAB1 LRRC2 ZNF679 CD163 ESR2 SPICE1 ERN1 DOK6 HIVEP3 ZNF28 PCDHA13 PDX1 TNFRSF6B TWSG1 ZP1 ACTN1 ZFP30 TMEM74B SUMO3 RPL34 GALNT2 MLNR BARHL2 DNPEP HLA-C F13B RNF168 SPIN2A ICAM2 PCDHA11 PCDH8 MORC2 ZNF471 XRCC2 ATP9B NRIP1 SLC35G5 ACTL8 REV3L TFF2 RASSF2 CEP15 ZFP2 WDR59 UBE2S ZFP3 HHAT OCA2 RNF113A ZCWPW2 ZNF578 MRPS33 CYP26C1 KRTAP10-8 ZNF558 RAB27A ZNF695 TSBP1 CPD TRIM67 CCDC190 PON1 SRC OPN3 MIF RAB9A CFAP43 TTLL9 TSGA13 ZNF528 CDH1 ZNF600 UTS2R RBPJ MYOCD ZNF135 FAM135B GLI1 CDY1B SACK1A MTERF2 AKAP6 HCK TAS1R1 TIMD4 ZNF454 BMP4 OR4K1 TEX15 OR10H4 XYLB OR4M2 SNX19 ZNF566 GPBAR1 INPP4B PCDHB14 USP48 AGAP1 BOK PUM2 YTHDF2 GATA6 EFNA4 VGLL2 ZNF331 RFC1 OR4X2 RIMS4 PRAMEF5 RAB1A TUBA8 RNF180 PCDHGA7 PYY ZNF35 CYP2D6 MAFA SYCP1 ZC3H11A USF1 SDAD1 AURKC USP44 RAB20 SFTA2 OR5P2 OR5B3 GPR82 RASL11B LCN6 CTHRC1 TEDC2 ADORA2B NLRP5 SCN5A SRRM4 ASCL2 CEP72 OR5D14 ZNF616 CP PNPLA1 ZSCAN1 MON2 SEMA6A PHYHIPL SLC22A11 OR2C1 CLNS1A PCDHGA4 AMACR ZNF14 IFIT2 FAM111B CDK10 PPIG EPN2 SDF4 TAS2R19 NUDT11 ZNF518A TAS2R41 OLFM1 DISP3 OR4X1 PYGB CYP4Z1 DHX57 IDH1 ZBTB21 FCN1 KSR2 PTPDC1 RDH16 AKR1E2 CTNNA3 UGT1A9 ZNF181 MTMR3 GARIN1B HCN1 MTMR8 CAPRIN1 ZNF24 SOD2 PDE7A HDGFL1 PLEKHS1 KLHL25 HPCAL1 OR2V2 POU3F4 ANKK1 ICA1 COL21A1 MEP1B GLRA1 VN1R5 MAGEC3 ZFP1 PRRG1 UTP14C HOXD8 SIM1 ZNF577 BNC2 HSD3B1 CHD7 SELP SUSD4 CYTH4 NCOR2 UBASH3A ZNF560 OTP SORCS3 CRYZ NGLY1 NSMCE4A CMTM8 ITGB2 TAS2R39 RNF2 ZSCAN5A PRUNE2 MED31 LYNX1 CLDN12 SLC16A12 KRTAP10-3 SEMA3B ABR DYNLT3 OR2T1 TRIM25 RFLNA DNAH10 TMEM45A ZBTB38 ZNF382 LRRC59 DICER1 KCNA4 ZNF26 ZNF597 LRBA ADAMTS7 ZAP70 ABHD3 OR2Y1 ZNF285 CREM DKK2 TAL1 TLNRD1 TOM1L1 RAB37 UGT2B15 LY6G5B CD200R1L CALN1 JAKMIP1 DCBLD2 KDM6A TIGD2 RPS6KA6 ZNF132 ECHDC3 AGPAT5 NLRP8 HSD17B6 SPATA2 PRAC1 MPZL2 MYO18B TNRC6C NME6 TXNRD2 LIMS2 PPP1R1B UBD ZNF670 SDR42E1 CYP27A1 FOCAD CRYBG3 CSF2RB AKAP10 KAT6B XPNPEP1 ZNF320 MAPK10 CCDC181 SFTPD SPATA19 TRPV4 GSTM3 WASF3 ZIC5 TP53RK CCDC83 MAGED4 TNS1 SRSF6 PXT1 DMD OSBPL8 CCM2 NUB1 NIBAN1 TMEM45B OAS1 HTR3B SOX1 CAND1 MAPK9 ZDHHC15 LHX1 SKAP2 BNIP3L PCDHA4 MGAT4C PCDHA10 GSDMD TSPEAR EXO5 SLC10A1 ZNF644 SLC38A4 STK31 ZNF555 ZNF493 RB1CC1 SPINK7 TAFA5 PRKCI ZNF419 RTN1 CWC25 DLGAP2 PCDHGB1 PPP1R2C OR4K2 ZNF134 BRSK2 MAMLD1 ZNF713 ZNF404 PCDHB3 MPP1 MUC16 H4C8 ZNF684 ADH6 TFAP2A OR1N2 PRDM2 LEP HDLBP ZNF708 NPPB COL18A1 NCAPG2 SLC25A24 ASIC2 ZNF234 BBS1 CLEC10A FMO4 CLIC2 KRTAP5-10 TCHHL1 HUS1B ACMSD ENPP7 UNC119 GLIS2 VN1R4 CEP57L1 DLL1 ABCB1 LENG1 CFDP1 NUDT3 MTM1 SIRT4 OR6B2 ZNF540 LY9 PSD3 ABCA10 ASB1 BUD13 UBE3A SYT3 LITAF OR5D16 H4C13 TEKT4 PPM1B CYP2B6 BTNL9 IVNS1ABP RPRML CATSPER2 MLX ZNF667 WRNIP1 DMRT3 MYO1B KIFC1 PXK PRR23E KIF12 LACTB PACSIN3 CNDP2 RTCA DMRTA1 DTWD1 FRG1 SLC9A7 OR4A5 MARCHF10 OR5D13 SESTD1 QRICH2 PCDHB2 MBD3L2 CD300E EMP2 NFXL1 ATG16L2 BMP8A FAM89A MAEA CRLS1 ZSCAN4 ZNF614 ZNF565 ABCC12 ZNF550 SENP5 DNAJC1 OR1D2 PPM1K CASP10 SIX6 TCERG1L WAC OR4C15 PLCB2 LGALS13 SNTG1 CD5 DHRS4L2 MINAR1 TTI1 OR4C46 ZFP28 HOXB6 ZNF676 CDIN1 KIAA1143 CDK11A CCK CYP46A1 ROCK1 ZNF556 FBXL4 PKNOX1 ZNF17 NPY SPDEF ADH1A GPR35 BCOR ZNF43 ACKR3 CLXN ERAS DACH1 SPINK9 COPS8 DKK3 OBSCN ZNF486 ENTPD3 WHRN A1BG CHST11 LHX8 C21orf58 ELK1 DUSP22 OR3A1 GGH ZNF222 PCDHGA8 GBX2 SLC22A7 ARRDC4 KIF25 USP17L2 RNGTT DPP6 CFHR4 PRKAR1B B3GALT5 SLC22A12 BCL7A KCNMB3 BRDT GTSF1 LCP2 CLOCK FEM1C MMEL1 ADAM20 CLN6 FAT2 GSE1 GLT1D1 CCL14 SIGLEC5 CACNB2 CHML CLEC4M UGDH RGS22 SCMH1 B3GAT1 CENPU HDAC4 ZNF587 EN1 ZNF623 PCDHGA9 GREM2 DMBX1 SPATA31H1 NANP MEST PI4K2B ROR2 CHRNG ZNF615 SWAP70 PTP4A2 PNPLA4 NCOA5 KLF7 SH2D1B DCAF8L1 OR4C6 TRIM9 TTBK1 ZIC4 PRLHR CDYL FBXO39 CDK17 FAM163A MAGEB10 ZNF611 REPS2 THBS2 DPRX BCL2 APPBP2 TCN1 NEUROG2 HFM1 GPC4 SLC2A9 ASS1 CALHM5 PIK3R5 CNR2 SCNN1B TAF4 FN3K IFT27 ZNF439 LSR C1orf74 PCDHGA12 FCRL1 PSG9 P4HTM CEP70 ANKRD36B FGF1 RIPOR2 TRIM48 ZNF211 SCAF8 MFF SLFN13 PCDHA7 ZFP42 PSG1 AUH AKR1C3 PCDHB5 LRRC3 SEPHS2 DIRAS3 MGARP S100A12 CABS1 UCP1 CHRFAM7A RPH3AL C10orf53 FAM209A KIF5C CD300LB ZNF124 HTR3E DSC3 APOL6 RHBDF2 LUZP4 REN PLA2R1 COL4A1 ASTN2 MAP2K3 RPF1 PHB1 KLHL3 LRFN5 BOD1L1 OR2F2 ZNF302 TMSB10 EEF1A1 MAP4K5 KRT2 TLR1 LRRC38 MTRF1 KRT25 COX10 PLAA ZNF599 IFNA6 RARRES2 PSMD11 PCDHB6 PTPRE GRAMD1C SNRPG SHOC1 CD36 PCDHGA5 SLC7A1 SMAP2 PJA1 PCDHB9 ZFYVE9 MAP3K7CL ZNF706 OR10G3 SYT9 ARAP1 CABP5 BDKRB1 KCNQ1 AEN MC5R LINGO1 FAM184A BAGE5 STEAP3 TENT5D KDSR GNE KDELR2 NIPA1 NXPE2 BBOX1 RANBP17 NOL10 MAP3K2 TRIM56 DEFB121 CACHD1 ZNF337 SERPINA12 PITPNM3 ZNF415 OXA1L CCL4L2 HAUS8 MAN2A1 PRAMEF9 SETD4 RCOR2 PDCD1 ALLC OLFML2B OR11L1 TENM1 PCDHB12 SMURF1 ESR1 NARS2 DENND1B MTNR1B CHI3L1 LCE3E RAD21 ULBP1 LCK KRTAP10-11 SUCLG1 PDIA6 PIGZ KRTAP5-7 PADI4 H1-7 HSD17B4 PSEN2 ZNF512 LYZL6 MUCL3 GUCY2D AGPAT3 CPA5 H3C10 TMED2 GJC1 RAPGEF1 EPO C19orf18 DCAF4L2 JADE1 IL15 RCAN1 ATP13A5 ZNF567 RIMS3 HSPA2 GALR1 RARB ATXN7L1 GPR83 ADGRE1 FAR2 SCAND3 MTCL1 ZNF287 ADGRG2 CPM NUDT16L1 IFNE OPN1SW HERPUD2 YY1 SLC7A2 ARHGAP25 GGTLC1 ZNF544 ZNF658 MLC1 EGR3 GPR45 ZNF260 SLIT2 SLC2A7 CYP4X1 MIMS1 ZNF37A LRIF1 MYT1 OR4P4 BATF CHRNA4 TMPRSS3 ORC5 NR2E3 PDPN ZFP37 MGAT3 FSHR BTAF1 ZNF329 ZNF225 ZNF500 C9orf152 ADAMTS20 TBKBP1 C10orf88 CNOT2 CSTA ZNF660 ZNF91 FCMR SMARCB1 FAM120C PTK2 GABRP SEMA3E TEX11 KRTAP10-5 CST11 LIPA OR2G6 TLR5 PLAGL1 ABCC4 AGGF1 ZBTB33 MCM9 RYR3 TBX20 NOS3 CASP4 SYN3 SEL1L EPHX4 GAB4 VCX2 MNDA PLN ZNF334 SIRPB1 PCDHB11 KLF6 CCND2 PIGR TATDN2 ZNF117 DEFB134 CCL21 ZNF112 SHMT1 ZNF229 PIGG RNF175 PARP12 SLCO1A2 RIC1 OGT OTOA DNASE2 SQLE NPSR1 SSX3 BANK1 DPEP1 IGFALS OR1A1 OSBPL5 ZNF671 DUSP9 SPX NCS1 DPP10 AKR1D1 KCNC2 ZNF160 SYDE1 ZNF33A ST3GAL4 SLC15A1 PRLH MYL10 GIGYF2 CELF6 PLEKHA1 ANKRD10 FBXW8 OR4A15 SNRPN VAC14 M6PR SDC3 OBP2B ACE HLF RPP30 SP8 IFNA7 RWDD3 NOM1 CYP51A1 PON3 GOLGA7 ZNF10 PAK5 HAPLN1 TRPM3 PROM1 EIF1 SLC25A2 DRD5 KLHL34 MS4A6A AQP10 GREM1 SSX2IP PLA1A LRP2 RPS29 HSPA8 NUDT13 CD1A AKR7A3 PELI2 CARMIL1 GDF3 CLMN CTAGE1 SLC7A10 APOL2 LAMC3 SERPINA4 ZKSCAN7 TAAR9 ZNF572 SPEF1 PCDH7 DMRTC1 SNRPF ALDH1L2 C20orf141 JMY EFCC1 LYPD5 LCOR HHEX CCDC93 RFX7 ZBTB44 WNT7B ZNF573 GSTA5 NEK7 ZNF257 ARL13A ERLIN1 MEFV FOXN3 PLCH2 MMP21 MAPK4 EFCAB13 ZNF83 RESF1 GSDMC WIPI2 TBCD SPRN OR6C74 CUL4B C8B MECOM NPVF TMPRSS12 SHPRH SLC41A3 SFRP2 ZNF239 ADA KCTD18 KPNA4 CCDC91 MATN3 ZNF562 FCAR CIB3 ZNF594 ZCCHC12 RAB4A TYMS TJP1 PCDHA3 TRAF6 ZNF256 KDF1 SNED1 RCOR1 STAM PSMF1 HNMT ALOX15B SPRTN LINS1 FLT3 TPGS2 CCRL2 WNT7A DNAJB6 ZNF432 AMY1A GSDME CEP170 CAMTA1 ZNF221 GNB1 CNKSR3 OR5AU1 IL21R MARVELD3 ZNF479 GHSR ZNF2 ZNF32 MTF2 PCDHB7 CASP1 CCR3 ZNF93 PRSS22 COX8C SYT13 FTMT ARSD KCNMB4 TDRD3 ZNF669 KRTAP10-2 MAB21L1 RFX5 CXCL5 TMEM132B PCDHGB5 IMPDH1 SH3BP5 ZNF502 ZNF345 MCHR2 MTHFS CHAD SAMD13 STK25 TNFRSF8 GJE1 PCDHA9 CLCN7 NRSN2 PRSS38 ANP32D OR4B1 DACT2 GABBR1 SPAG17 CCL13 OR2L13 PCDHB4 NRF1 ZNF747 CSNK1G3 CTDSP2 TMSB4Y C1GALT1 KRT37 TOLLIP PSG11 SLCO5A1 FNDC3A HOXA3 IQCF2 SFT2D2 PLSCR4 FOXG1 CNMD MED17 SLC9A4 SEPHS1 KRTAP10-10 RAPGEF4 KLHL27 SDK2 RBM33 CHST15 MVB12B CCDC60 KRTAP10-12 ADCY1 ZNG1E PDZD4 HPS1 ZNF347 DNAH14 PCMTD1 RPL39L EDF1 SLC25A40 SSB EHHADH CYP17A1 ENOSF1 HOXB1 RTL6 NME7 PDPK1 BRF1 VIPR2 PTPN2 FABP5 ZNF835 ACOT6 PCNX1 ANKRD28 XIRP2 KITLG PCDHGA3 PRH2 P4HA3 EIF4E3 KDM3B POU4F1 LCE1F OR4C16 TPTE ARHGAP28 KHDC1 SKA1 SLC5A9 NOP56 ZNF75D GALNTL5 ZNF677 RECQL4 KRTAP12-4 P2RX2 DHRS4 FBXO21 HYAL4 RIC3 RFX4 CTSE SLC16A6 FUT8 FKBP2 TLR7 PHOX2B B3GNT2 PIK3R1 GIMAP1 NGEF C8orf74 ZNF69 ZNF12 MCEE MTO1 KCNMB1 MIS18BP1 SCO2 SLC22A1 CALCB CARD11 BTNL8 PAGE2 METAP1 MPPED1 MPHOSPH6 TMC4 ZNF546 FLI1 SEC62 PNLIP OR11H1 DISC1 SNX29 PURB ZNF322 IL22RA2 CD6 BEND2 SLC52A3 NRAP SLC25A10 AK7 PLCE1 PPM1L IL1R1 DNAJB13 ANKRD13D KCNS1 TMPRSS11D DMRT2 PSMC5 GPRC5C IRAK1 STOX2 NALCN DNAJC5 PTDSS2 C2 TUBGCP3 SMAD4 ZBP1 CCDC15 SRD5A3 PGAM5 ATP13A4 RSU1 OR1L4 LY6H TAF1 TAS2R50 GSTM1 OTX2 C11orf68 PTPRG PCDHGA1 NPTX1 OTUD6A KRTAP10-4 HACD2 ST3GAL1 PHLDB2 ZNF85 NRBP2 C17orf67 ADAM18 PCDHGA10 ZNF445 RRBP1 ZNF284 TOX2 POLDIP3 NDUFA12 RAVER2 SLC2A10 CMTM3 MRPS25 SNF8 SLC13A5 DAW1 EDRF1 PTPN20 HORMAD1 NLGN4X PCDH19 OR3A3 ENTREP1 FAM181A ZNF501 BRD1 KIF1A MUC13 ITPKB ANKS6 RSAD2 FBN3 ZNF529 ATOH8 ZNF71 CDA CD53 ARSH EIF4G2 GSTM5 ZNF605 EXOC6B CPNE1 HLA-DQB1 MUC2 GGCT ALDH1L1 ZNF460 BIVM RNF38 OR1B1 MMP24 ZFHX3 KRTAP5-9 IFT88 DGKK FAAH TAS2R14 OR10AD1 PIK3R6 ZNF226 EXOC6 AMDHD2 TAF7 GAS1 TULP1 CYB5A HDC OR10A5 TTC3 FSHB APOBEC3G DEFA6 SEC22A PDE4B WIPF1 PITX2 SFXN1 P2RX5 ARHGAP32 DRC11 ACTN2 SIM2 OR4K17 TRMT10B NKX2-1 LRRC8B ZNF718 OR1Q1 GNAS SYCE1 ACOT2 PGGHG IFT54 ACVR2A FRMPD2 PCDHGC5 LSS MEGF10 TRIM38 TEX9 ZNF665 CANT1 MIB1 CEP112 ZFP69B ZNF266 EHMT1 SACK1G NXN ZNF582 DYNLT2 DAP3 NEUROG1 GCNT3 GPR157 ABCA5 PAK1IP1 NHLRC2 NR4A2 SETX SULT1C3 HYDIN MDN1 PEG10 KCNG2 LPA PCDHA5 MPHOSPH8 ZNF283 POU6F2 NFU1 CFAP107 HPSE2 ZIM3 UCN3 PDCD7 DLGAP1 OR5K1 MYO15B CLIC5 CCND1 MEF2A ZNF649 CNOT6 ZNF440 MTUS1 ZNF691 CLRN1 HP SEC14L1 SSUH2 C8orf48 KAT6A MIA2 SMYD3 SOX30 GZMH ZNF559 PLEKHA5 B4GALNT3 SOX17 PDE2A C18orf63 ACVR2B SPRY2 PSMD14 KRT82 GRM4 MACROD2 IL38 ZBTB17 OR2L8 GRM5 PCDHA6 ZNF232 DHRS2 PIERCE2 PCDHA12 GPR150 UTS2B ZNF169 ANKRD34B ZNF527 GALNT9 PAGE5 PCDHA2 PPDPF ZNF875 LYLDT1 B4GALNT2 CD55 TAS2R20 LRRC34 FANCA IL2RB GIMAP2 PDS5A ZNF45 SRI TMEM270 CYP3A5 SMC1B RP1 PRAMEF10 SLAMF7 EIF4E ZNF20 OR1L6 KRTAP17-1 ALPK1 CMYA5 PPARA ZNF433 ZNF230 LAMA1 ZNF462 ZNF154 LAYN UBALD1 SMARCC1 TAS2R31 TACC2 ZNF8 CCL19 GGT1 ZNF678 OR4Q3 OR6Q1 ZNF155 CATSPER4 TPK1 PLAAT5 PREX2 CYP2C19 ZNF300 SMYD2 IL17D ZIM2 SKOR1 RTL5 SELENON ALDH9A1 FAM76A ZNF23 SLC45A2 KLF15 LCE1A STARD3NL CD276 DYNLL2 DCAF17 QTGAL PAPOLB SYTL5 NUP210 CD8A PTP4A3 LRPAP1 PDGFRL SLC66A2 CFAP61 TNS4 APOL3 PTGES3 TDRD7 C3orf22 SREK1 NT5C3A ZNF799 AADAC OR2M4 REEP1 USP54 NBEA TUBAL3 PAK2 NR1I2 ZBTB46 HTR5A NAT1 MPP3 CRMP1 FERD3L POU3F2 SLC44A3 CPN2 ASCL1 LOC102724197 DNAJB8 SEMA7A LRRC1 VLDLR ADGRL3 SLC2A3 OS9 PRPS2 PGCKA1 CSNK1A1L RIMBP2 EPB41 TFDP3 PNLIPRP1 SFXN4 ZNF417 RGS20 ZNF468 SEMG1 ZNF264 LACRT RPIA CYSLTR2 ADGRA3 ELK4 DENND2D CCR7 MSRA BBS9 CACNA1B BPIFA2 ANOS1 SSTR1 MS4A8 ELAVL2 VANGL1 CERS6 CD7 OBP2A ARID2 ZNF496 CST8 UPK1B ARHGAP8 FTHL17 PCDHGA2 DEPDC1 SLC10A4 FOXD4L4 HSD17B12 TBX3 PPARG RRAS2 VWA7 PLEK OR7D2 SLC6A5 PTOV1 HMCN1 EZR FAM219B ACACB KCNIP4 RALGPS1 ZNF530 BDNF SLC8A1 KYAT1 NUCLEOLIN PCDHGB6 ZNF140 IQCF1 CHD5 MRGPRD KLHL7 CALY ATP4B KLRC1 PKIA HLA-DRB5 ZNF480 PAGE3 OR10H3 KRTAP10-7 OR5L1 GRIN1 OR4M1 RARRES1 PZP CNBD1 KCNIP1 PXYLP1 OTUD5 PIK3C2B ZNF107 KRTAP10-1 ALDH3B2 CCNT1 EIF5A2 KLHL13 METTL22 ZNF506 KRTAP12-2 TTC12 ZNF548 ZNF274 SLC36A1 ATP10A CRACD KCNT2 ZNF354C BANF2 HTR3D UBTF ZNF141 ZBED1 NAA16 RASGRP1 FBXO7 LRRC71 DEGS2 CRH RMND5A PLSCR2 KL NFRKB ST6GALNAC1 CPNE5 SORBS2 PHF19 ZNF682 AMN UBE2F SCRIB NCOA1 C15orf40 MTA3 ABO ZNF701 ZNF233 KLKB1 LRP2BP ZFP90 GORASP2 BARD1 PCDHGA11 TMEM132D IRAK3 FAM50B AGT GMDS GCSAML SMOX SLC30A8 OR4A16 NFYC BCL11A SAMD9 SCGB1D1 TDRD6 ASIC5 RBFA SERPINA9 CELF2 THAP5 SLC18B1 ZNF383 LGR5 TBC1D21 PCDHB13 ZNF551 OR2Z1 MTMR1 TMEM14C SLC6A3 XCR1 PPP1R2B ATOH1 GPATCH8 ZNF606 MIEF2 CUL2 RAB28 LPAR6 NXF2 ATXN7L3 FGFRL1 RAPH1 LRRIQ3 ADAMTSL3 TSGA10 PRIMA1 BAAT ZNF253 FOXO3 NNAT GABRA5 CRLF2 GLT6D1 TMEM263 ST3GAL5 MSH6 KIFAP3 ZNF177 ZNF227 ZNF420 RGL1 SLC29A4 CDIP1 LRRC17 ZNF613 RBMXL3 KRTAP10-9 NABP1 SLC35F3 DDHD1 DNAJC12 YPEL3 ITPR1 TBATA HAND2 BCAT1 ABCG1 CNGA3 CBLN1 TRAF3 DEFB118 CDC26 ADAR USP29 PI4KA MBNL3 ZNF263 YWHAQ UVSSA H2AZ2 LHFPL6 KLHL29 GPR50 VN1R1 GNAL SSX2 KLHL17 MET TNFRSF10D MYH10 DAGLA PALM CAB39L USP3 CHST12 ZNF16 AHCTF1 UBL3 GPAM HOXD3 KLF8 ERCC6 ZNF418 TNS3 SEMA3G SLC22A16 RANBP6 BRWD3 DNAH9 AHNAK2 TCF7L2 NELL2 TCP11L1 PCDHA8 CEACAM4 H2AX OR2D3 TXNDC15 TAS2R4 JPH3 ZNF197 ZNF248 ST8SIA6 NEK10 HSDL2 GPR68 TEPSIN NRXN1 GREB1L PDE6B ZNF3 C1orf159 ZSCAN18 ZNF607 ZNF585A ZNF610 PCDHB10 TPPP PGAM4 ANKRD33 GRM6 NSUN4 NKX3-2 KDM3A PCGF3 FAM151B TRIM5 INPP5A AVPR1A ZFAT CBX6 ZNF354B PMAIP1 NDP TNK1 EYA2 CYP1A1 CYP2J2 VIRMA S100B SCRN1 CA10 CDCP1 SCRN2 SSR1 OR4C12 IPCEF1 P2RY10 NKX2-3 CES5A TMEM184B OR10A4 HOXA9 PCDHA1 ZNF34 EIF3D TEDDM1 TEAD3 OR1F1 GIMAP5 TBX19 GOLGA3 ATF7IP PSG3 S100A7A OR5D18 MIS12 MSRB2 TCAIM CTNNBL1 FKBP1A RGMA ZNF585B ZMYM6 CSF2RA OR2AT4 AFF3 ZSCAN32 TLX3 EDNRB EPPIN ABCB9 EMC4 XKRX FOXI1 CDH4 ZNF30
Column: 12864_2014_6396_MOESM58_ESM.xls-B25_K9_33963302-C10orf108
Caption: calculate the false discovery rate (FDR) for each peak. More details are available in http://www.google.ca/url?sa=t&rct=j&q=&esrc=s&source=web&cd=1&ved=0CB8QFjAA&url=http%3A%2F%2Fwww.nimblegen.com%2Fdownloads%2Fsupport%2F06**58**  Additional file 58: FDR < 0.2 datasets of positive promoters and associated genes by cell type (5 cell types × 4 epigenetic marks) and core and universe sets for BTSCs (28 worksheets). The initial worksheet contains contents and explanation. (XLS 10 MB)

Genes (2052): ZNF624 EID3 PSD3 OAS3 PCDHGA12 SYN3 PCDHB15 GDNF CTNNBIP1 PLA2R1 ZNF93 PLD1 IFI44 OR2L8 SCRN1 FBXL4 ALOXE3 TLE3 SPECC1 FLI1 TRPM3 NRSN2 AVPR1B RIC1 GOLGA7B IL3RA SIGLEC11 RAB11FIP3 SREBF1 OR2T11 VN1R1 DUSP9 PLXDC1 PHIP C6orf118 KRABD5 FAM135B HIVEP3 PURA PDCD1LG2 GMDS GZF1 WWC2 RNF113B LAYN NFE2L1 BMPR1B DEFA6 INMT GJA3 OBP2B NME6 NPAS4 HNRNPD DBX2 MAPK10 VAMP7 ATXN7L1 LOC102724197 CSF2RA SDF2 RBP2 GPM6B TMX4 SNX25 HLF AVPR1A ZNF71 WNT10B DLAT CH25H LYPLA1 SLC2A10 HOXD8 FGF1 TRIM16 SEC14L1 SVIL LRPAP1 SLAMF7 TNFRSF8 TAS2R60 TAS2R31 SLC6A18 FANCC LRRC71 BOK MSRB2 NEK6 ZNF747 NPSR1 EMP2 FGF2 PCDHA4 ABCC2 ZNF135 AR ZNF177 HYDIN MIF NFATC4 ZFP42 PCDHGB5 ALKBH5 GPR68 KRTAP10-11 FOXL1 CSF3 PCF11 MAPK1 SLC25A2 ZFP28 COL28A1 IQCE HDLBP TNFRSF21 USF1 TRIM72 LHFPL3 HHEX CEP15 MATN3 PRP4K H4C13 WDR59 CARNMT1 CLIC5 TBX3 SPRY1 ZNF606 PCDHB11 RNF24 TEX11 SNED1 EGR3 TNRC6C BAMBI CALN1 DPYSL5 NEK10 IGFALS DOCK2 HMCN1 CADM2 XPO6 UBE2S HUWE1 PRKCA BCAT1 GGCT ZFP30 RPS6KA6 OR1L4 VKORC1L1 RFX5 ZNF124 RIMS3 S100A7A SCEL DMXL2 GSDMC ASS1 UPK1B TMBIM4 JHY KMT2C SERPINA12 KLRF1 GRB10 ZDHHC9 LIPA NUDT3 ORC5 TFAP2A ADAM12 SFT2D3 CHIC1 NRK ALLC ANXA10 RSL24D1 SPANXB1 P2RX2 BARHL2 USP25 ZNF439 DEGS1 CHST3 DNAH9 LAMA1 CA10 CD226 ARHGAP28 IL2RB LRRIQ3 ADA LRATD1 MCHR2 PLAAT3 MGP SRD5A3 RPS14 SLFN12 DOK5 YPEL3 MAPK4 SETD4 SFRP2 NID1 MAGED4 LCE1F PRDM12 CDC26 SLC25A36 GABRB1 MFF FOXB1 TDRD3 PROM1 FEM1C WNT9A ADAM18 PCDHB12 EXPH5 UAP1 FRG1 PSME4 KCNIP4 MGLL EPS8L2 POU3F4 ATG16L1 MRPS33 ACKR3 FPR3 PDE7A TOLLIP ZNF678 HAPSTR1 MAP3K5 HSD17B4 ZNF253 PAK5 C1QTNF7 IRX1 TMCC1 TAS2R50 ADGRA3 MED14 SPATA19 GSTM1 UBA52 SENP5 FAR2 ZBED4 ETV5 TEX101 IMMP2L MCM5 AKR1C3 OPALIN TUBG2 BAAT REV3L KRTAP12-4 DUSP14 ZFP37 PDE9A RTCA TMEM184B BUD13 SLC25A12 DDO TRIM44 HHAT HDAC4 NFYC XCR1 NKTR KCNMB4 HEG1 ATF3 HAND2 DAP3 NPVF TNK1 USP40 SRRM4 CYSLTR2 LGR5 LRRC34 SYTL5 MUC16 TAF7 PSMD11 ATP9B ZNF233 KIF12 KCND2 MAP4K4 TMEM45A MYT1 SUMO4 ZNF471 CPE SACK1A PLAA ZNF679 TEDDM1 C9orf152 SLITRK5 COIL TAS2R46 ANKRD33 AKAP10 PRRG3 RAP2A LOC400499 E2F1 LIMD1 PTPRZ1 TUBAL3 L3MBTL3 TEC FTMT MTNR1B ABCA12 NDRG1 ETNPPL PRTG SMAD6 ZNF140 HTR3D NXPH2 OCA2 ZNF669 ZNF649 KCNK10 UGT2B4 DGKQ OR4C15 CDH4 CLN6 WASF3 ITIH5 TTC21B PAX5 GNA12 ATP11B EPHA4 XYLT2 GATA6 DNAH14 LY6H TSEN15 ZNF280D MACROD2 ZNF682 PAPPA2 SLC44A3 PITX2 CDH2 CELF6 SIM1 ILDR2 CEP170B KRT6C MARK2 EDF1 ANXA2 SMARCA1 SLC16A12 INTS10 NFU1 DYNC1LI1 SRSF7 EPB41L5 PDCD1 ST6GALNAC1 PTPDC1 RCAN1 SUSD4 NPHP4 BMP4 PLEKHN1 TENT5D SLC41A3 RHOBTB1 SPDYC IGF1 OR10H4 OR1B1 NEUROD1 SOD3 CATSPER2 SLC35G5 TBKBP1 FETUB MAGEB18 OR8K1 DEFB128 FANCG TSPYL5 C6orf62 WDR44 CPA5 KRTAP10-3 AKIRIN2 PCDHB2 ZZZ3 SRSF10 KDM2B ZNF527 RAD21 ZNF567 GOLGA3 CD300E JAKMIP2 AKTIP ADGRL3 GLRA1 TXLNB ZNF677 SNRPF ZNF248 PTPRG KRTAP10-9 REPS2 CDK10 ZNF354C BANF2 ZNF229 KAT6B TMEM45B TMTC4 CLRN1 PTPRA CDT1 CALY DNAL4 KDSR DNAJC12 PCDHGA3 FBXO39 PCDHGA11 CCNT2 TRAM1 STK32C DSPP ZMYM2 SYT14 CACNG5 CHD7 EIF1 NCK2 MEIS2 VAMP2 OR2T29 ADGRG6 XRN2 FXR2 IGFBP3 S100A12 CPAMD8 P4HA3 OR1K1 AJUBA CYP4X1 DENND1B HOXD3 LY9 SP1 ZFP1 PCDHGB1 SLC5A9 SRPK2 CRP POLM RTL6 KRTAP10-4 CABP5 TUBGCP6 HPCAL1 ZSCAN1 SRI CSNK2A1 RPF2 AKAP12 MON2 B3GALT5 LIMD2 ACMSD NIPAL1 DEFB134 IFNA6 HSD17B3 RNF4 SLC52A3 DNAJC5 POLA1 TXNRD2 ETS1 KIFAP3 PKIA AKR7A3 POLR3C SH3BP2 TLR1 PCDHGA6 NEB YY1 LNPEP TASOR WRN SCMH1 DYNC1H1 PRSS38 NRBP2 IL12A ACSBG2 RDH14 ZNF613 OR3A2 DNAH7 KCNH5 UBALD2 RASSF4 ZNF236 OR2G2 GNE FAAH COX8C MTHFS PCDHA1 ZNF562 HAPLN1 CLASP2 GCLC CLDN5 AADAC CCR7 ZNF620 SOX9 LARGE1 CCL13 CTAGE6 C14orf93 SPATA6 PZP DLX6 ZNF615 SMYD2 KCNH8 CDCP1 OR2AT4 ARHGAP32 PHLDA2 DGKK IMPDH1 ARB2A TNFRSF11A MATK FN3KRP COLEC12 FAM13A PEG10 ZNF695 PLAC1 PPP6R3 DPP4 ZNF83 ZNF426 ZNF502 STRA6 SAAL1 CRMP1 FOCAD EDNRB KRTAP5-10 ZBTB2 BTBD6 ANKRD37 FYN ZNF382 RCAN2 JAG1 EMILIN3 STX2 MTUS1 GLT6D1 CEP192 ZNF418 LSR CFAP61 METTL5 TINCR RNF168 GRM4 DNAI2 NHLRC2 EYA2 AIG1 SALL1 AEBP2 ZNF671 PLVAP B4GALT4 ZNF462 SUCLG2 TAS2R39 CERS6 GRK3 IL22RA2 TMEM17 THEM4 CRTAM ZNF8 OR2L2 HGSNAT CYRIB DERL1 NXPE2 CP APOL6 BTAF1 DCUN1D4 PCDHB5 CLOCK OSGIN2 CCDC7 NUDT11 COQ8A MLLT3 FAM9B DEFB118 FBXO47 UNC45A CFAP43 SEMG2 RAPGEF1 DNAH10 PODXL2 GPD2 OR11H1 LNPK ZNF404 KDF1 EMC6 TMPRSS12 HOXD10 PAGE5 SPIN2A KRTAP9-3 EGR2 IFIT2 GABRA4 AKR1D1 PRC1 ZNF85 DNAJB13 ZBTB46 NCAPG2 G0S2 KLHL7 CPLX4 PLCB2 KIF1A ZNF34 GSTM5 AQP10 LITAF REG1B SLC13A5 SMAD1 CEP170 PRH2 PDPN JPT1 CD2AP TMEM44 ADAMTS7 SYDE1 MVB12B GPRASP2 ASB5 TEX9 PRAMEF9 BTBD1 ZNF623 NXF2 OR2F2 NOS3 KCNG2 FAF1 TEF MAP1B GTF2IRD1 WNT2 TRIB2 NELL1 CD180 RBM15 WNT11 HOXD12 TRIM38 PCDH19 ACTL8 CYP2E1 DMRT2 OR4K17 UGT1A9 SLC30A8 NDUFA6 RRM2 ESR2 HDGF ZNF607 CLDN17 ST3GAL4 ZNF134 HUS1B DIRAS3 RBM5 GHRHR CCNY SLC36A1 MS4A1 TATDN2 MTF2 SLC22A16 PISD TLE4 INPP5A SSTR1 SDR42E1 ZNF432 FADS2 TMPRSS5 OR3A1 DUSP6 PRR23E ABCA5 CCND1 EDA2R CCDC91 FAM78A WDR13 CASP12 TSGA13 MIGA2 PAGE3 MAP10 USP9Y RARRES2 H3C6 ACTR5 GCLM TOM1L1 SLC45A2 CDIP1 CDC42BPB POU2F1 IPCEF1 PPP1R2C RNF34 DNAH8 ZNF10 MICAL2 SCN3A BBS9 DOCK10 RTL5 SLC25A53 TFPI PRKX CACNB2 RNF128 MAP3K2 GIPC2 XPO4 OR2T12 ZMAT1 UTP11 ZBP1 COPS3 PCDHB9 UBTF DHX57 CDH1 LINGO1 SLC4A4 IL10RA IDE RIPOR2 SELP RUNDC3A EXO5 BST1 DEUP1 MAGEA11 SLCO2B1 ZNF3 LBR ERCC6 UBXN4 SRCIN1 PPARA GRIK1 NELL2 DHRS4L2 FRMD3 MFAP5 NEK3 SKOR1 NUGGC ZNF441 KSR2 PDE4B SECTM1 NDUFS5 AKR1E2 ZNF506 FXYD4 TAS2R20 AKAP6 ZNF578 PAGE2 GORASP2 ZNF443 BRF1 CDY1B XPNPEP1 TCAIM PUM2 PCDHB13 TAS2R4 IL36A H2AX FAM184A MGAT4C ZNF560 MSRA NR1I2 TTC39A NEK9 ZBTB25 RWDD4 SAMD13 SHOX SLC9A4 SAMD9 ZNF146 ANKRD36B ACTG1 FADD ROCK1 RNF122 SEMA6A MAPRE1 MEP1B ABRA E2F7 ZNF611 ECHDC1 MEX3B ZNF322 ZNF718 ZNF225 AKR7L NARF KCNS1 GALR1 SEL1L TRIM4 ZNF544 NPY GATD1 SMYD3 ZFP69B SMC1B CIMIP1 PRDM2 ZBTB18 PDCD7 KRTAP10-5 LYZL6 RASL11B KIAA1143 IGFBPL1 RGS22 ZNF268 DIPK1B TBL1X FNDC3A ZNF329 CDYL AP2A2 PI3 GREM1 LGI2 SCOC KYAT1 ZNF454 CCDC171 FBXL16 ZNF616 RFX7 DPH6 LIME1 ERBB3 CARMIL1 SOX30 CSPG5 STMN4 FABP4 FOXD4L4 FAM89A C1orf21 SPOCK1 HSD3B1 CTDSP2 PPP1R3B RET MAP4K5 ZNF26 DCAF4L2 CFAP161 DPP10 KRTAP10-8 CCDC110 GOLGA7 ZNF260 ZNF180 FAM53B FNBP1 DTWD1 ABR KRTAP5-7 MORC2 UTP14C SCCPDH ZNF239 CASP1 BBOX1 MARCHF10 NRAP AMN IL21R SCD5 PCDHGA2 IRAK1 OPN3 LACTB TBATA PNLIPRP1 NUP58 FHOD3 GALNT2 RAB21 SLC35B2 MPZL1 EPO PCDHGA9 TOX2 GK DOK6 SNRPB2 ZNF350 UGDH PTX3 NSMCE4A PEMT SYCP1 MLLT1 RBM33 ZNF132 ITGA2 HORMAD1 ZMYM6 OTUD1 UNC5C SLC25A24 KRTAP10-7 SESTD1 SCUBE1 PLEC KIF6 MYBPC3 QTGAL PYGO1 SLC2A7 KCNA7 CALML5 MCUR1 CNMD CLIC4 LCE3C HAT1 PMP22 CD109 TAL1 ADAMTSL3 GOLM2 MPP1 DNASE1L2 DNAI4 RAB28 ZFHX3 PTGFR ZFP90 GALC TK1 STK17A SORCS3 SGCZ IFNA2 NPFFR1 RPL22L1 AGGF1 CYYR1 DCUN1D1 LIMS2 ZNF831 CNGA3 KRTAP10-10 MMS19 CHRFAM7A CFAP54 GPR158 EIF2B2 PRPS2 SOX11 ZNF614 EEF1A1 RPS29 TMOD1 RHOD DACT2 TPK1 ZFAT ZNF555 E2F5 ADCY1 SPATA7 HSPA6 CCL4L2 AHDC1 GPR50 NFE2 USP44 ZSCAN31 ZNF221 JAKMIP1 TNFSF11 RHOJ HOXA9 PCDHGA8 IRS2 KCNB2 ERBB4 RPP30 MRAS PDE6B NCOA1 DUSP22 FSTL1 SRSF5 DLGAP1 TLR5 ATP13A4 TTBK2 REEP1 FBN3 PINK1 OR4C16 PIK3R1 CYP2B6 BCOR MAMLD1 KIF3A IL9R TAF7L NIBAN1 MTMR1 AHR FAM76A ARSF OSBP TNFSF14 P2RY8 TEKT4 TMEM14C NDUFC1 SACK1G SUGT1 MAP3K7CL ADCY7 PLCB1 SCN3B DCAF17 KLHL15 GRIN2B EFNB2 CERCAM CARD10 MRGPRX3 STX12 SPACA3 CLEC4M ZSWIM5 KCNMB3 RARRES1 JMY MTRF1 FCN1 CLIC2 RASD1 RNF8 CHST12 OR4S2 TAS2R14 PIGG OSBPL6 IFT88 OXA1L SPZ1 B4GALNT2 C6orf89 PRAMEF10 PCDHB10 DKK2 RASSF5 ZNF493 TAOK2 SIRPB1 ZNF566 CST11 OR2G6 MAEA KRTAP19-2 ASTN2 ZNF708 CANT1 NEK5 METRN SSUH2 ZNF300 OR10AD1 SPICE1 UCN3 COMT TTBK1 NDC1 PRDM13 FMO1 NLRP3 DMD SEMA3C LPAR6 APPBP2 ZNF445 SHMT1 ST8SIA5 RANBP17 MYL10 CENPV NBPF11 LSS ADSL BDKRB1 NIT2 ZNF37A ZNF25 ZNF667 EXOC4 PAX1 CD209 PLA1A ZNF491 SCN1A PRMT6 WNT16 OR1J1 TACC2 DPPA2 PSMD14 ZNF528 OSBPL8 GIMAP5 EOMES ZNF69 NAAA PLAAT5 GPC6 ZNF703 CCM2 ZNF28 C6orf141 OR4C6 ENPP7 EIF4E TRAK1 SYNCRIP XKRX PMFBP1 HLA-DMB ZSCAN18 PRKACB ARL13A EIF5A2 FRY UGT1A10 HACD2 SEMG1 SERPINA9 SOD2 PCDHGA4 ZNF141 PKNOX1 CRISP1 EPHX4 KCNE5 RGS20 MRPS28 FOXE1 TNS3 CELF2 SORBS1 PDGFRL CYP17A1 RAB27A ACOXL SNAPC4 TP53RK CD6 FABP5 XDH TMEM63B FUT8 SNRPN ICA1 CTNNBL1 OR10H3 SLC10A7 KCNC2 VLDLR TAS2R19 PIGT SIN3A NKX3-2 YPEL4 MARK3 LYLDT1 TAFA5 ABCG2 TCN1 PATE2 ID2 MOCS1 RGL1 DBNDD2 APOL3 CTBP2 PTK2 TRMT10B NUDT15 ZHX3 STK31 BIVM EIF4G2 GARIN1B SPOP MPHOSPH8 ADAR GNAL PENK KLF9 TTC3 LIF PCDHGA1 WFDC10A MCAT AGT C20orf141 GET4 KRT34 FKBP1A ZNF501 REN ITPKB ZNF676 CTBS KRTAP10-12 OR3A3 FRMPD2 PRLH NMBR ZNF337 CENPA GABRR2 PAK2 NT5C3A MGARP ENOSF1 MAPK11 TRIM25 ZNF540 CHIA ZBTB21 CTHRC1 ZNF256 PLCE1 ZP1 CRLF2 RFLNA COX10 HINT3 MMEL1 SEC61A1 DOCK6 UNKL PRICKLE1 GIMAP2 PARP12 MOXD1 RNGTT TRA2B EFCC1 CAB39L ELOVL2 NELFCD GSG1 HPS3 PRND RPA3 OVOL2 ITPR1 ZBTB17 KCNF1 M6PR WRAP73 ZC3H7B ASIC5 P2RY10 ZNF550 ABCG1 SDCCAG8 CFDP1 CHD9 APOL2 ZNF658 R3HCC1L KCNH1 RDH16 OLFML2B L3MBTL4 MYO18B LRRC3 UGCG HAUS8 DPPA4 TPD52L1 YWHAH SPSB1 CACHD1 BDNF HAO1 HFM1 CHRNG MTCL1 RPL39L GFOD1 MAK16 RCOR1 LEP AGRN SIVA1 CAMK2N1 MYO1B PDE2A ZNF500 CD7 NPTX1 KLRC1 CIB3 ZNF43 PCDHB7 PCDHGA7 ARHGAP19 MNDA RSAD2 XK GATM STX17 ZNF573 TFF2 LRRC38 COL18A1 SPDYA TPTE PXDC1 GSE1 PCDHGB6 TMEM132B ZNF32 PIGZ HERC2 BACH1 SLC8A1 NCK1 EQTN AQP11 SPRY3 ATF7IP CEP70 OR4A16 ENPP4 OR10G3 C1orf87 ABO ZNF599 OTOR CCDC42 LCE3E CLIP4 SHTN1 ZDHHC15 CASP7 WIPF1 OR13A1 MYO18A SLC38A4 SUMO3 SCRIB VWC2 NDUFA12 PTPRN GREB1L ARSH PPP4R3A ASPSCR1 PCDHB3 SLC15A1 SLC9A7 THSD4 NPAP1 SLC22A12 CDA CHM PCDHB4 SLC44A1 TTC12 SEC22A RIMS4 OR2M4 PLD4 CEP112 DISC1 ZNF594 WEE1 SULT1C3 USP9X CHFR CNOT11 DNAJC1 SLC6A2 GPR157 IFRD1 MST1 BMP2 NVL APOL1 EHHADH ZBTB20 DHRS4 MAEL SENP3 ZNF112 OR2A12 EFCAB13 CDK5R1 CXCR4 MRFAP1 BPIFB6 COL27A1 ZNF285 TAAR9 ZNF691 PPP4R3B SLC29A4 SCN5A ZNF648 PGBD5 RGS6 RFWD3 ZNF512B AGPAT4 RPL34 SCAMP3 RHOH KLKB1 FTHL17 SLC25A40 CLDN18 PSEN1 NNAT ZNF12 DUSP16 CTAGE1 SEC62 H3-4 CCN4 REEP3 ST6GAL2 RTN4 NTSR1 PLEKHA5 H4C8 SNTB1 ARMCX4 ZNF706 KDM3A PDE1A ERAS GNG4 OR2T1 PLN HLA-B DEK NCKAP5 SERPINB6 TCTN3 TRIM33 AGAP1 C1GALT1 MFAP3L PPIG KCTD12 DHRS2 CMTM7 INSIG1 NR2E1 ZBTB40 POU3F3 STAM2 EIF4E3 VEGFA ARID2 TIGD6 ASPH BAGE5 DNPEP GAS6 PCDHA12 PDIK1L CD53 RIC3 MBP KDM3B ZNF347 OTUD6A H4C12 PPP1R2B RYR3 ANAPC1 HRH4 TDRD7 ACACB UTS2R MTA2 TXK CFAP70 KNDC1 ZNF20 KDELR2 GPR19 CFAP107 PRSS27 LPA RPH3AL ENTPD6 TRIM48 GBX2 NLRP2 LGALS13 PPM1B CERS5 UBL7 ACER2 ZNF438 CCDC181 RBPJ VANGL1 KLHL3 ZBTB34 CLEC10A PCDHB14 CCNT1 DNAJC13 IFT54 OR2L13 SYT13 ENTREP1 KIAA1328 EPB41 CUL2 GRAMD1C LINS1 MYBBP1A ZNF257 LRRC3B EDRF1 PLCH2 CAND1 UBR5 PI4KA HCN1 SEMA3E YWHAQ STOX2 KRT25 PIKFYVE SLC10A1 JADE1 SCNN1B PCDHA6 DLGAP5 PRXL2C PCDHGA5 OR4N4 SLCO1A2 C3orf22 REG4 CNDP2 RAPGEF4 TNRC6A ATP4B HYAL4 RAPH1 F13B NR1D2 ILKAP IFFO1 KAT6A C9orf72 RAB32 ZNF577 CFHR4 ACOT12 ENHO TMEM200B MTNR1A GSDME ANKS6 TENT2 PTH OLIG3 NFIL3 PIK3C2B NR2F1 HIP1R PAPOLB HMGN1 LAMC3 ATP13A5 DNAJC6 CELSR1 THBS2 AKR1C2 SF1 GLCE PHLDB2 ZNF512 RCOR2 MAN2A1 CTNNA3 SLC35F3 FOXD1 KCNQ1 TGFBR1 ZCCHC13 CMKLR2 NEUROG1 HOXA13 ARSD ALDH3B2 SOX7 DPY19L2 FGD3 MDGA2 MEOX2 UGT1A3 NFS1 ABCA10 KLC2 DMAC2L NT5DC1 ZNF184 ASB14 TMPRSS11D HOXD13 PI4K2B DLL4 LMTK1 ZNF417 PLSCR4 MIA2 CD5 ABCC5 TAS2R41 ADGRE1 CRTAP PRSS3 SERPINB10 RB1CC1 SERPINA3 ZDHHC18 COL21A1 PLEKHH2 HOXC5 CHRM5 LRRC1 SNCAIP MICAL1 DVL3 C8B VCP OR6V1 NLRP8 CYP2J2 ARHGAP20 ZFAND2B RAB23 VAX1 GGH NXPH1 CD55 ST8SIA6 LIPF BPIFA2 PCMTD1 GOLGA5 DACH1 HOXD11 GALNT17 PSPN PPP3R1 CDH11 TPM1 ZNF572 JOSD1 PGCKA1 OPN1SW COL23A1 PTGES OR5L1 OS9 ADRB1 ZNF665 HPDL KRTAP10-1 IRAK3 CHST15 RBCK1 RAE1 FAM50A PRAMEF5 RIOX1 OR2A1 CDY2B CTNNA2 KIAA1217 RACK1 SNX12 SERPINA6 NAGK CSF1R OR5B3 GPR82 FOXA1 SLC16A14 ACSL1 KDM6A GALNTL5 H3C10 CSRP3 ZSCAN32 DCLK2 SWAP70 MUC13 IFT27 NCOR2 PPP1CC CPM KIF25 NAV1 MS4A6E RPIA NME8 TNS1 ZNHIT6 GSTM3 ALDH1L2 PPHLN1 MYH10 CXCR2 TBC1D16 CCDC93 BZW1 SND1 PDE10A PIK3R6 SYCE1 AGPAT3 PRKACG OR1D2 RAMP3 SHCBP1L GAS1 GDF7 NLRP5 OAS1 ZNF610 SLC38A3 ITPR3 ZNF605 KLHL27 HHIP B3GNT2 LRFN5 MEF2A SSX2 LMO7 DNASE2 MCF2 MC5R EVX1 SH3BP4 EGLN1 AUH ROBO2 SLC7A10 KLHL24 ZNF582 SNX8 NR4A3 NDP TLCD4 MAP6 PTGER3 UBASH3A ARHGAP8 CNNM1 ZNF2 CDY1 RESF1 GIMAP1 CREM IFIT3 PLEKHA1 BEND2 DHX9 FBXO33 SMTN DDN SPATA31H1 NDUFS4 JARID2 CDY2A SRC CCN6 UBE2E2 CYP27A1 RAB9A EIF5A SNTG1 KIF5C HSPA2 H1-7 TRPM6 TSBP1 CCDC83 C1QTNF8 CD247 ZNF264 KRTAP17-1 PAGE2B ATP8B1 ERMP1 RPS6KC1 FAM181A CCDC190 BRD1 AMIGO2 XKR6 CCNC TENM1 CDH26 BLM CNR2 ZNF479 ADAM20 E2F8 CDH23 CYP2C19 TNFSF4 ZNF468 GHSR SPARCL1 RAB39B CDIN1 RBM15B PARP4 HSD17B12 ZDHHC13 TCEANC2 NUP210 KRTAP12-2 GPAM IPO5 IRS1 BCL7A FHL3 ACADM MAP2K3 NOSTRIN CHD5 C19orf18 PCDHGA10 RTN1 ZAP70 PYGL SHOC1 FA2H TGS1 ZNF274 OR2T34 CUX1 FAM111B TIMP3 CCNA1 SFT2D2 SFTPD KCNB1 MIMS2 ABHD12 CST8 OSBPL11 MEGF10 ANP32D GABRA5 ZNF117 ADRA2A TBC1D15 SLC2A9 BRINP3 ZNF200 ELAC1 KLF6 EPHA7 FAM111A CASP4 NET1 XYLB CHST11 PLEKHS1 RPS6KA5 DOCK4 CNBD1 OTOA PCDH17 ANKRD34B ZNF23 CRACD H2AZ2 ABCB1 H1-6 SRSF1 MYEOV ARAP2 SIGLEC5 PES1 AXIN2 TYMS ZCCHC12 ZNG1E RBBP9 NRG1 GNG2 ZCWPW2 TCF4 PREX2 SUCLA2 SHISA2 ABCC12 NRIP3 HIC2 EGR4 DPP6 MTO1 CCSAP RRAGD LILRB1 ZNF660 MAGEC3 DEPDC1 MYC CALCB TAAR2 LRP2BP PRKCI RORA ZMYM1 ALPK2 ERCC6L2 PCDHB6 TEX10 TCHHL1 C11orf68 BCLAF1 S100B PRDM14 ZNF559 AMOTL1 DICER1 SIX3 BTNL8 NR2E3 CYP46A1 TJP1 ZFYVE9 BANK1 GSC DYNLT3 CTNS HNMT ZNF486 RIMBP2 FN3K SKA1 CMTM3 UBD SRGAP3 FBXL3 UBC PTPN11 MRGPRD PTPRH ZNF33A TMEM98 BCL11A ZIC4
Column: 12864_2014_6396_MOESM58_ESM.xls-B48_K9_33969802-LOC399706

Paper: PMC4155105 (part 4 of 8)
